Paper: PMC7729629
Gene lists read by software from the paper's tables and supplementary files (Rummagene). Names were converted to human gene symbols, whatever the organism studied; row order is not kept.

Column: ijms-21-09286.nxml--Cytokine_Chemokine_Receptor
Caption: as IL-2, IL-7, IL-4, and IL-15, epidermal γδ T cells are diminished in number (**Table 2**)  Cytokines and chemokines that regulate and are regulated by γδ T cells in the skinInterleukin-2 (IL-2)IL-7IL-4IL-15IL-23IL-10Chemokine Receptor 4 (CCR4)CCR6CCR10Chemokine Ligand 20 (CCL20)
Genes (6): CCR10, CCR6, IL10, IL15, IL4, IL7
